Paper: PMC11465051
Gene lists read by software from the paper's tables and supplementary files (Rummagene). Names were converted to human gene symbols, whatever the organism studied; row order is not kept.

Column: BLOODA_ADV-2023-011145-mmc1.pdf-7-GENE
Genes (6): ATF2, FOS, FOSB, JUN, JUNB, JUND

Column: BLOODA_ADV-2023-011145-mmc2.xlsx-PDX-Symbol
Genes (200): ABHD15, ACYP1, AHRR, ALDOA, ALDOC, ARFGEF2, ARL5B, ARRDC2, ATF3, ATF4, ATXN1L, ATXN7L2, BAG6, BCLAF1, BHLHE23, BNIP3L, C15orf62, CABLES1, CAD, CBX4, CCDC174, CCDC59, CCNG2, CCNL1, CCNT1, CCNT2, CHAC1, CLK1, COG3, CPT1A, CPT1B, CREBRF, CSRNP1, CWC25, CXCR4, DBF4B, DCP1A, DDIT3, DHX40, DLL1, DNAJB9, DUSP1, EGR1, EIF1, ELOA, EPC1, F2RL3, FBXO22, FBXO28, FFAR1, FOS, FOSB, FRAT1, FSIP2, FTL, GADD45B, GADD45G, GCC1, GH1, GPR146, GTF2A1, GTPBP8, H4C4, HAMP, HBEGF, HBP1, HDDC3, HIF1A, HMGCR, HMGCS1, HNRNPH1, IBA57, ICAM1, ID1, IDI1, IER3, IFRD1, IL17RE, ING3, INSIG1, INTS6, IRS2, JMJD1C, JUN, JUNB, JUND, KBTBD2, KHDC4, KLF4, KLF6, KLHL15, KRTCAP2, LDHA, LDLR, MEPCE, MIER3, MKNK2, MSH5, MTMR3, MXD1, MYLIP, NEU4, NGDN, NOL12, NPPC, NR1D2, NR4A1, NUP58, ODR4, OSER1, P4HA1, PAM16, PANK3, PBXIP1, PDK1, PFKFB3, PGBD2, PGS1, PHF3, PIGA, PIM2, PIM3, PMAIP1, PNPLA8, PPP1R15A, PPP1R2, PPP4R3A, PSMG4, PYGM, RAB11FIP1, RAB30, RBM38, RBM39, RBM48, RGS1, RGS13, RGS16, RGS2, RLF, RLIM, RND1, RNF138, RNF6, RNMT, ROCK1, RSRC2, RTP5, SCLY, SDC4, SDE2, SERINC1, SERTAD1, SF3B1, SFPQ, SKIL, SMAD7, SNAI1, SOX4, SPATA33, SPSB2, SPTY2D1, SREK1, SRSF5, SRSF6, SSTR2, STARD4, STK17A, STPG3, SUPT7L, TBC1D15, TBC1D8B, TCP11L2, TENT5C, TEX22, THAP1, THAP2, TMEM45A, TRA2A, TRMO, TSPYL2, TXNDC15, UBALD2, UFM1, UNC5CL, USPL1, VASN, VEGFA, WAC, WASHC4, WDR26, YRDC, YTHDC1, ZBED8, ZBTB18, ZBTB49, ZNF430, ZNF548, ZNF582, ZNF786, ZXDB
